Paper: PMC5485931
Source: Rummagene, which extracts columns of genes from supplementary tables. Genes are given as human symbols even where the study used another organism, and not in the table's order.

Column: ijms-18-01107.nxml--RNA
Caption: from MWG (Eurofins Genomics, Ebersberg, Germany); and primer for β-actin was purchased from Invitrogen (**Table 2**)  Real-time quantitative PCR primers used for gene expression investigationABCG2NANOGOCT3/4SOX2THY1CD105CD73β-Actin
Genes (5): NT5E, NANOG, THY1, SOX2, ABCG2
